Gene lists read by software from the paper's tables and supplementary files (Rummagene). Names were converted to human gene symbols, whatever the organism studied; row order is not kept.

Genes (5): KNCN, TRPC7, MAGI2, CADM2, ANO1
Column: main.nxml-Table_1-Antisense_lncRNA

Genes (988): TTC39C, NEXN, PSMD6, KCND3, DPP10, UBE3A, RNF157, FBXL13, TBC1D22A, ZNF512B, GIT1, KCNRG, CFLAR, VPS9D1, ST8SIA6, ADPGK, ABCC5, SERTAD4, ARHGEF7, CC2D2B, ZNF337, TLN2, BAALC, DEFB1, DPYD, MKNK1, TXNDC12, DGUOK, CORO6, SDCBP2, SYNJ2, C8orf34, CD44, PCBP1, HHATL, CSMD2, OOEP, ALMS1, WWC2, PRUNE2, OSTN, KCNIP4, KCNIP2, ALG9, CFTR, EHD4, NR6A1, P4HA2, STXBP5, BRWD1, OVCH1, MCM8, ARMC2, SERHL2, RARA, AGAP2, ENOX1, TCERG1L, IGF1, RNF216, FOXD3, FEV, TTC3, PEX5L, CXCL17, GAS6, NEGR1, GPC6, RNPEP, SPATA17, DLGAP4, LURAP1L, DPP9, DRC11, FGF10, GUCY2C, TAS2R60, PSMA3, ITCH, CCPG1, ZNF436, CACNA1C, HAS2, F11, CCDC13, DSG2, DSCAM, SLC9A3, NRG3, COL4A2, OCIAD1, FAM53B, SCHIP1, SNCA, PAX3, CAMTA1, UPK1A, SUPT4H1, POU6F2, ZRANB2, TMPO, RFPL1, LIX1L, ITGA9, PMCH, ZSWIM8, BICRA, MMP25, TCF20, C1QTNF9, SYNPR, EPN2, HNF4A, ST6GAL2, IQCH, SCMH1, IDI1, GLIS2, FARSA, HOXD8, FOXJ1, ROR1, SKAP1, WARS2, SMAD5, TSPAN9, BSN, MAPT, NAPA, ZBTB21, ST7, LAMP5, CNTFR, PLA2G4E, ITFG2, PGR, MYH2, BCL2L15, BTBD9, ADAMTS9, MYT1L, UBOX5, TRPA1, NREP, VAV3, IL5RA, FER1L6, PLCH1, TSC22D1, AFAP1, ZNF503, GRTP1, DDOST, SLC5A4, IL21, DLGAP1, SSH2, STAU2, UBE2Q1, SRGAP2C, KCNMA1, KIRREL3, MAP3K14, TNK2, SH3PXD2A, SNRK, TRPM2, TTC28, PAPPA, SLC44A3, GSN, EFCAB6, ZBTB37, RCC1, SIDT1, SNCAIP, ZFAT, LCMT1, TPRG1, NUTM2A, AP1G2, INHBA, BCL7C, THAP9, CERS6, HOXA10, TINAGL1, PTPN22, TAP1, ZEB1, LIF, JAKMIP2, MORC2, LNX1, TMEM202, CRTC3, DIPK1B, RRP7A, PRKCZ, RMDN2, ASB16, UBE2D4, AQP4, ACMSD, GALNT10, IQCF5, CEACAM8, TTC21B, SRGAP3, RNFT1, OGFR, SAMD12, SSBP3, TMEM220, ADGRL3, SMAD1, GRPEL2, ZIM2, TYRP1, ACTA2, PLCE1, LILRB1, DCUN1D2, KCNK15, MKX, AOAH, SOX12, IL21R, B4GALT4, DNMBP, A2ML1, RBPMS, ABCA8, SIAH2, ATP11A, ACVR2B, CXXC4, ZNF649, SPAG5, LHFPL3, SPON1, PIK3CD, ZBTB40, ZBTB46, BHLHE40, RASA2, PRICKLE2, SLIT2, RAD21, LRP1, WDR86, WWOX, C1QTNF1, PRKG1, SPRR5, EP300, RASA3, FAM167A, SLC16A12, NKX2-2, TPM1, MAGI2, TNR, MEDAG, DSG4, TSPEAR, HEBP1, DDC, RAET1E, PKIA, ANKRD44, WASHC5, SMARCA5, GABRG3, JMJD1C, STEAP3, CLYBL, ADAMTS19, HM13, NRSN2, BTG3, MACC1, TTC39A, ERVV-1, PLA2G4C, MAMDC2, PXN, PPP1R26, REV3L, BOK, CCND2, INTS9, PCED1B, PDYN, SBF2, RBMS3, ARHGAP22, HSD17B3, F10, AADACL2, VIM, CA3, EAF1, HOXA5, XXYLT1, CCDC183, KLHL1, ADORA2A, ZNF790, IL26, PROSER2, ANO1, DOP1B, PLCB1, RDH10, SLC16A4, PLCG1, KMT2E, PLSCR5, HMGN3, ATP1B3, NFIA, ZNF346, TGFA, PTPRD, EFCAB14, MYH4, EHMT2, ZMYM4, LDLRAD4, CCNJ, HOXA3, IGF2R, ZFHX4, TMEM108, PDCD4, AGBL5, EYA4, SOS1, MYRIP, PRC1, ARAP1, NMBR, FSD2, HOXA11, RIMKLB, MYL9, FLI1, POTEH, KCNQ1, GCC2, APOA1, FSIP2, GTF3C2, WDR7, IL20RB, DISC1, PRKAG1, LRP4, MTOR, OPA1, PINK1, STARD4, FBXO24, SLIT1, GNA14, FLNB, POPDC3, BACE1, RORA, TNFRSF14, ZNF205, MAGI1, IL6R, BTG1, POPDC1, DNAJB8, APOBEC3B, SND1, UST, SUCNR1, HLTF, BBOX1, STARD13, FGD5, TRIM36, NCOA7, LACTB2, ARHGAP31, WDFY3, NCKAP5, FBP2, MUCL3, HDAC2, NPSR1, SMAD9, RNF217, SVIL, KCNMB2, GLIS3, RAD50, ASH1L, PRR7, MICA, CERS3, ACOXL, CBR3, TMEM238L, MYO1H, SYNE1, FARP1, NADK2, ELN, HOXB3, UBXN7, KCTD21, NDFIP2, DCPS, KIAA1614, ERC2, SLC25A34, DIP2A, ITPKB, MAL2, ZFPM2, FAM3D, MATN1, CCDC18, GPR158, WEE2, DHRS4, RRM1, VCAN, RXYLT1, ZFHX2, TAT, ZNF571, VAC14, BDNF, JAZF1, VWA8, CLUL1, ANKRD13B, FNDC1, AGBL1, C1RL, MCCC1, SPINT1, MCHR2, CYP4Z1, ELOVL2, TMEM44, C15orf61, ZNF529, ANKRD10, CD81, CDC42, ENTPD1, ITFG1, HOXA6, FEZF1, MTUS2, CLSTN2, KIZ, DENND5B, NAV2, TCF4, GRM7, POU2AF3, ZNF341, TFAP2A, CEBPB, DCDC2, ISM1, WLS, CLIP1, DOCK4, CALML3, HOXA4, FOXC2, CACTIN, RUNDC3A, LRRC2, ATP6V0E2, TM4SF19, NDUFB2, DNM3, HPN, NLGN1, IER3, ASAP1, ZBTB11, RAET1G, NCBP2, LPP, TOP1, CEACAM1, HLX, PAXIP1, CA2, RC3H1, NFYC, DGCR2, LAMC1, HMBOX1, FBXO36, USP30, ZNF562, COL18A1, GPRC5D, SLC67A1, LRRC8B, PRMT5, ELFN1, LAMA5, MNX1, HLA-F, FREM2, ARHGEF38, RASSF8, MZF1, ARHGAP26, CHRM3, SPATA32, NIFK, SLC9A9, THRB, PPP1R12A, ETNK2, MDFIC2, FTCD, HOXB5, FAM20A, GDNF, A1BG, CKMT2, UBE2R2, PROX1, RBM8A, ACBD3, MYH8, THTPA, ELMO1, SCEL, MIB1, ADIPOQ, MYLK, RORB, FLNC, BACE2, RPS6KA2, YEATS2, MRGPRG, HOXB6, SEMA3F, ZMYND10, ACAP2, TMEM72, CEP15, AGAP1, KRTAP5-2, FASTKD5, TMEM255B, TRIM13, SNW1, RGL4, ITPR1, TONSL, MEF2C, PLAGL1, WWTR1, PAXBP1, PCDH9, FAM222A, TYMS, INO80, GATA2, FOXP1, MPRIP, USP54, CHST9, FGF12, LMLN, DNAH10, ITPK1, SIX3, RNF43, BIRC6, PCOLCE, NARF, LZTS1, ELOA, MCM3AP, LY86, MMP9, B4GALT1, PRSS3, RAB11FIP2, TMC3, MYO16, RBM5, TET2, SLC25A30, TMEM132D, CYP19A1, PRKD2, OIP5, RASGRF2, MTMR3, PLCL2, NALCN, SLC7A11, PKN2, TAS2R41, ARPP21, MACROD2, LIPE, UMODL1, VSIG8, EVX1, NOP14, ADRA1B, DCST1, CNTN4, FKBP4, ZNF878, OPCML, LEMD1, AGBL4, TRHDE, OVOL1, ATP13A4, NAALADL2, PARD6G, GLYCTK, CIMAP1C, RBFA, MGAT3, STX18, TGFB3, CADM3, GRID1, BRI3BP, HTR3E, EPB41L4A, CYP1B1, TGFB2, ZNRF3, POU5F1B, ADGRD1, E2F3, DACT3, HNF1A, HS3ST5, SMYD3, CPB2, ALKBH3, SNAP47, ERICH3, DIAPH3, SMG6, KRTAP5-1, IL12A, ZDHHC20, SMIM14, SEC16B, XIRP2, PCSK6, MYB, BCL2L1, PTPRJ, HOMER3, ATXN7, IDI2, C2, MYO5C, HHIP, HTR5A, CADM2, KRT7, IGSF11, ALG1L2, CSNK1G2, CHD1L, IFNG, KLHL6, POC1B, HTR2A, SLC22A4, TRAF3IP2, GRM5, RAI1, MME, THUMPD3, SLC26A4, DDN, TTN, RHOA, C21orf91, SNAI3, PAX8, EGFR, NOL4L, AKT3, THOC7, DAOA, DSC1, OSBPL10, SOX9, HMMR, KLF3, GRK5, PILRB, AADAC, RSF1, TMEM82, SEC62, SPATA13, ITIH4, SLC39A12, SH3BP5, SEMA6A, MSC, ADIRF, CTBP1, MYO5B, UCHL3, MAP3K20, SPARC, BFSP2, DEPDC1, CFAP70, CHL1, LMF1, ZSCAN16, SEC23A, KIF26B, MTCL1, SULT1A3, SORCS3, DLGAP2, MYH1, ATP5PO, CCN5, BMP7, LRP11, ATP2C2, HMGA2, TRDN, KIRREL1, ETV5, FAM13A, FKBP1A, PLCXD2, SLFNL1, GAPDHS, CYYR1, AP4B1, MIF, SEMA5A, TBL1XR1, CCDC148, HLCS, DNAH17, SIX5, PPFIA2, RPS6KB2, HOXC11, UNC5B, ZBTB20, SMIM43, MCPH1, GHRL, FGF1, ADARB2, LARS2, SACS, ZEB2, SMIM15, RSKR, PACRG, MIS18A, ZNF710, PTOV1, MAPKAPK5, PCBP2, MYCN, HOXB4, EFCAB7, TMEM26, MAST4, SLC25A25, NDUFV2, IGF2BP2, RNASEH2B, SLC8A1, ITGB5, HOXC13, BEAN1, LAMTOR5, VIPR1, SPPL2C, LARGE1, CNOT10, TMEM254, HLA-DQB1, OBSCN, MIPEP, NTM, LRRD1, EZR, KNCN, FOCAD, SNAP25, SLAMF8, IGSF21, FAR1, PGAP4, TP53I13, VPS13A, NUCB1, DIRAS3, NPTN, CDH23, RIOK2, TRAPPC9, RASSF1, GEMIN7, STEAP1, KIF9, PKP4, EIPR1, THAP7, CRHR1, PITPNM2, CHMP1B, BLTP2, ATG10, ZNF350, PRRX2, USP12, SP2, NAV1, MORC1, VSTM2A, RNF185, COLQ, PNKD, LOXL1, ZNF385D, MELTF, KAZN, BNC2, AP3B2, RUSC1, CDKN2B, MUC20, LIMS1, NKAIN4, IGFBP7, DNAAF4, SHANK2, USP3, NCF4, ABHD15, THSD4, WASF3, HECW1, PDZRN3, ERI3, TIPE3, FAM170B, BCDIN3D, CACNA1G, GNB5, DAPK1, CFAP44, NEURL1, GRK6, RABGAP1L, FOXD1, LIMD1, COL5A1, G2E3, CATIP, UBE2E1, PCF11, PRRT3, SACK1A, ALDH1L1, SSTR5, CACNA2D3, KCNAB1, BMF, ANKRD34C, GRIK1, SLC25A21, PTPRG, IL13, ODF2, EGFLAM, GPC5, JARID2, CYP4A22, SIK3, MED4, ZIC4, TRIM31, FANK1, IFNE, MDC1, KRT73, EDRF1, LIX1, L3MBTL4, PRKAG2, PIERCE2, ANKEF1, LATS2, TTLL7, NCAM1, DLG1, ATP1A1, RBM12B, TBX2, ATP13A5, ZNF721, PITRM1, ARRDC1, CCDC92B, EPHA1, PCDHGA4, A2M, CPS1, ZNF32, DPM1, VPS52, SLCO4A1, MRPS16, PLAU, LSAMP, ARRDC3, DBH, CD27, PRKCA, EHHADH, PSMD5, PLS1, LANCL1, KRT80, P4HA3, TCF7L1, SPDYE1, ADD3, RERG, ASTN2, IPO9, STARD7, OXCT1, ARIH2, HAO2, CELF2, MEIS1, SLC6A1, LIPC, CEP295, BCL6, RAB11B, ATP6V1B1, GNG12, CXXC5, VWC2L, DSC2, TRPC7, NR2C2, ZNF433, MYCBP2, NTRK3, CIRBP, HOXD9, KDM4A, HOXB2, ABCA9, DSG1, PCCA, POLH, THY1, SIRPG
Column: mmc2.xlsx-S_Table6-Supplementary_Table_6_Statistical_association_and_genomic_overlap_analysis_of_antisense_lncRNA-protein-coding_gene_pairs

Genes (905): RBM8A, ITGA9, TPRG1, PLSCR5, ITFG2, PDYN, RNF216, CFAP44, CXXC5, UBE3A, LIX1L, FOXD3, L3MBTL4, ADGRD1, CDC42, APOA1, LIMD1, IL13, CLUL1, CEP295, BRI3BP, PKIA, BCL2L1, SDCBP2, NFYC, DPM1, GRPEL2, ZBTB20, KCND3, ODF2, PINK1, SEC23A, KCNIP2, SUPT4H1, VIPR1, PPFIA2, TRHDE, RAD50, SMIM15, SNCAIP, ZNF790, KLHL6, GNG12, MTUS2, BRWD1, SMIM14, VPS52, PXN, AP4B1, ATXN7, NFIA, VAC14, ARPP21, PROSER2, DSG4, LIPE, HHIP, KIRREL3, CYP4Z1, MYCBP2, BOK, MICA, SACK1A, SCEL, PRR7, ALMS1, B4GALT4, ITPKB, LHFPL3, FOXJ1, PLA2G4C, MORC1, JAKMIP2, ATP11A, XXYLT1, CELF2, KCNQ1, PGAP4, CACNA1C, LMLN, ADARB2, SYNPR, RHOA, NCKAP5, C15orf61, IDI1, PLCXD2, TPM1, ALKBH3, ADAMTS9, MYH8, C8orf34, RBM12B, E2F3, CCDC92B, MYRIP, CFAP70, ZFPM2, FASTKD5, PCCA, MYCN, MELTF, RASSF8, STEAP3, OGFR, PCDH9, APOBEC3B, DNAH17, SSH2, WEE2, BCDIN3D, CLSTN2, USP12, EGFR, RAB11B, BACE2, FANK1, TMEM72, SPAG5, ZSWIM8, GAS6, RFPL1, SP2, DIPK1B, MCPH1, MCM8, OBSCN, CERS3, FAM222A, CXCL17, ADGRL3, PLCH1, RBPMS, MSC, ZBTB21, SSBP3, BMF, PCDHGA4, ARMC2, SLC22A4, AGAP1, CYP1B1, CRHR1, HS3ST5, FAR1, BDNF, RBFA, RASGRF2, ABCA9, RXYLT1, SYNJ2, SMAD1, POLH, OOEP, KMT2E, LRP1, LIMS1, KCNK15, ETV5, SRGAP3, TBC1D22A, PAX3, DGUOK, CPS1, ZFHX2, MORC2, RPS6KB2, LAMTOR5, CTBP1, SKAP1, FOXC2, CATIP, SPATA32, LRRD1, HOXA10, FNDC1, SLC16A4, OIP5, TRPA1, LSAMP, LIF, TMEM26, SLC16A12, NKAIN4, OSTN, NCOA7, DSG2, POU6F2, THOC7, NKX2-2, CC2D2B, EPHA1, AGBL5, CCDC18, PDZRN3, HOXB6, THAP7, KRT80, MTMR3, GLIS2, AP3B2, EDRF1, PRKAG1, EFCAB7, SRGAP2C, XIRP2, SHANK2, DLG1, MYO5B, BBOX1, SMAD9, PCOLCE, ZDHHC20, RERG, IGSF11, AGAP2, CXXC4, IQCH, ZBTB46, NDUFV2, EYA4, FAM20A, ARIH2, SLC39A12, ERICH3, TRPC7, ATP1B3, NOP14, ST6GAL2, AFAP1, FOXD1, HEBP1, PROX1, MCM3AP, GRK6, FGF12, SUCNR1, FER1L6, PTPRJ, TCF4, SMG6, GPC6, SEC62, UBE2E1, ABCA8, KCNMB2, VCAN, SLC25A25, HMMR, OCIAD1, HOXB4, CALML3, GNA14, HOXA4, SLIT1, ERVV-1, EHHADH, ADIRF, RASA2, CRTC3, SMYD3, TMEM108, ZSCAN16, POPDC3, SNAP47, CLIP1, ITIH4, IL12A, PTPRD, STAU2, MUC20, DISC1, FSD2, TTN, SIDT1, FBP2, CHMP1B, COLQ, DAPK1, ATP13A4, JMJD1C, DNAH10, ELMO1, GUCY2C, ZNF562, SCHIP1, TTC3, NEGR1, LOXL1, RAD21, ERC2, MAGI1, MYT1L, IL20RB, SLC25A21, ROR1, SMIM43, CACNA1G, KIF26B, LRP11, PKP4, TTC39C, PKN2, HTR5A, ADORA2A, RCC1, SULT1A3, SLC6A1, ITFG1, FGD5, FLNC, LY86, PCBP2, HOXD8, F10, DACT3, MATN1, MAMDC2, PTOV1, FOXP1, MIPEP, ARRDC3, FAM13A, DNM3, RUNDC3A, HLA-F, PCF11, USP54, CADM2, ADD3, IL6R, ADAMTS19, MIS18A, TTLL7, KDM4A, ZBTB37, PLA2G4E, TRIM31, JAZF1, NCAM1, ZNF710, RBM5, RPS6KA2, UNC5B, MAGI2, ARHGEF38, TYMS, LAMP5, FAM3D, HM13, TIPE3, DPP9, TTC39A, LPP, UCHL3, SPDYE1, GRM5, LIPC, TTC21B, MED4, C1QTNF1, IPO9, MIF, PAX8, IL5RA, ZNF503, HDAC2, ZEB2, FLI1, FBXL13, ZEB1, ZFAT, RNF43, FKBP4, FEV, SIK3, ITCH, SAMD12, FOCAD, SSTR5, DPP10, DEFB1, SIAH2, WASHC5, WDR7, MPRIP, MTOR, BACE1, PRKCA, PAPPA, THSD4, ZBTB40, INTS9, CCDC148, TONSL, G2E3, ARHGAP22, NAV2, OPA1, SLC44A3, LANCL1, BTBD9, CPB2, RNF217, ENOX1, DEPDC1, FGF1, TCERG1L, FARP1, TBX2, HECW1, MYB, TMEM220, MEF2C, NTRK3, TCF7L1, ZIC4, FAM53B, CEACAM1, PCSK6, TSC22D1, ABCC5, SPARC, POU2AF3, GLIS3, DNAJB8, CORO6, ZNF350, ST7, SNAI3, PACRG, SEC16B, IGFBP7, LEMD1, THRB, KIF9, SEMA5A, ENTPD1, TXNDC12, RGL4, GCC2, THTPA, RORB, FAM167A, AGBL1, PRMT5, CEBPB, MGAT3, TNR, ZNF512B, JARID2, ZNF337, ZNF32, INHBA, NUCB1, ERI3, ZNF205, PARD6G, VPS13A, NTM, SLIT2, HTR3E, ITPR1, LRRC2, IGF2R, LATS2, YEATS2, GSN, TGFB2, BMP7, SMARCA5, RNASEH2B, SIX5, KIZ, ATP1A1, CNTFR, IER3, HTR2A, MME, MMP25, MYLK, CNOT10, DNMBP, BTG3, B4GALT1, ATP6V1B1, GPR158, ELFN1, BNC2, THUMPD3, CEP15, AQP4, ZNF878, HLX, FTCD, HOXA3, HAO2, PLCB1, CSNK1G2, BEAN1, SNCA, COL5A1, CYP4A22, PITPNM2, HNF1A, TYRP1, FKBP1A, KAZN, KCNMA1, ELN, TMEM132D, PRRT3, ANKEF1, C21orf91, PLCE1, TAS2R60, PRRX2, SERHL2, USP30, KRT7, TRAF3IP2, RMDN2, LILRB1, DPYD, A1BG, RAB11FIP2, DCDC2, GAPDHS, WARS2, CA3, GIT1, STXBP5, WWC2, DDN, SND1, GRM7, RAET1E, UBXN7, NLGN1, HLTF, TFAP2A, ADRA1B, PNKD, HNF4A, CYP19A1, HOXB3, FAM170B, BICRA, ARAP1, CCNJ, FREM2, SMAD5, PLAU, RAET1G, CD27, ELOVL2, CCDC183, WWOX, DNAAF4, CDKN2B, GEMIN7, DCST1, GNB5, SNRK, MCHR2, MCCC1, ARRDC1, PRC1, UST, FBXO36, OVCH1, HLA-DQB1, SH3PXD2A, NEURL1, FGF10, CERS6, CBR3, DCUN1D2, NRSN2, LDLRAD4, ADIPOQ, RRP7A, GRTP1, WWTR1, ITGB5, LRRC8B, DSG1, SEMA3F, ETNK2, ZRANB2, MACROD2, NR6A1, STEAP1, MAP3K14, MYO5C, DIP2A, LARGE1, EFCAB6, AADACL2, LAMC1, EVX1, NALCN, KCNRG, RASA3, IGSF21, DENND5B, CNTN4, SLC9A3, MDFIC2, HOXC13, LURAP1L, ALG9, SLC7A11, PPP1R26, DBH, TRIM13, MZF1, LZTS1, KIRREL1, EAF1, P4HA3, GABRG3, DSC2, CHRM3, SLC25A34, TRIM36, VWA8, F11, CD44, MAPT, SLC25A30, OXCT1, CIRBP, PLCG1, ZFHX4, ASTN2, TMEM254, BTG1, SOX9, RIOK2, LNX1, AP1G2, DGCR2, LIX1, LMF1, PILRB, NDFIP2, PAXBP1, ACOXL, KLHL1, SORCS3, GPRC5D, DDOST, TTC28, MAPKAPK5, DLGAP1, ZNF385D, USP3, ASB16, FEZF1, RABGAP1L, TINAGL1, IL26, ZNF433, ZMYM4, C1QTNF9, PRKCZ, MYH4, BIRC6, CYYR1, AGBL4, AADAC, HMBOX1, MNX1, HOXB5, TGFA, GRIK1, ISM1, PITRM1, HOXD9, MIB1, AOAH, SCMH1, NAALADL2, CA2, SPINT1, FSIP2, SERTAD4, BSN, ANKRD44, LCMT1, SOX12, ANKRD10, CEACAM8, ZNF649, SLAMF8, TGFB3, BAALC, TSPEAR, NUTM2A, VSIG8, TRDN, RARA, LRP4, TRPM2, SLFNL1, UBE2D4, MDC1, PRKAG2, MAL2, TBL1XR1, PIERCE2, TLN2, DIRAS3, NAPA, HOXA11, MEDAG, VAV3, HOMER3, OVOL1, VIM, ZNF571, CFTR, CFLAR, CHL1, IQCF5, DRC11, DOP1B, REV3L, SLCO4A1, HMGA2, CCN5, UMODL1, NEXN, RAI1, NARF, SPPL2C, NPSR1, A2ML1, GHRL, EZR, RNF185, NDUFB2, PTPN22, HSD17B3, WASF3, NAV1, BHLHE40, RBMS3, PEX5L, MTCL1, OSBPL10, MYO16, PLCL2, HHATL, TMEM202, RORA, GATA2, HOXC11, TMEM44, STARD4, NCBP2, WDFY3, MACC1, TMEM82, OPCML, DAOA, BFSP2, ZNF341, HOXA6, CADM3, VSTM2A, ATG10, CCPG1, TMPO, SLC8A1, TAS2R41, ACBD3, NIFK, EPN2, VWC2L, SH3BP5, UPK1A, BCL2L15, KCTD21, STX18, DCPS, C1RL, TP53I13, WDR86, STARD13, MRGPRG, MKX, RNF157, ST8SIA6, ATP6V0E2, TMEM255B, UBOX5, TAT, NR2C2, EIPR1, A2M, ASH1L, FLNB, DLGAP4, KIAA1614, SVIL, SLC9A9, LACTB2, AKT3, DSCAM, ATP5PO, MYL9, BLTP2, POC1B, GALNT10, PRKG1, TMEM238L, NOL4L, HOXB2, ATP13A5, NPTN, ATP2C2, PSMD5, ZNF346, ANKRD13B, NADK2, THAP9, SLC26A4, BCL6, POU5F1B, KNCN, MAP3K20, DDC, CDH23, CD81, IFNE, CKMT2, SIRPG, ARHGAP31, TMC3, ARHGAP26, RNFT1, TRAPPC9, COL4A2, DSC1, PRUNE2, TNFRSF14, GRID1, CCND2, LAMA5, NCF4, ACAP2, CHD1L, SYNE1, SEMA6A, ALDH1L1, ELOA, FBXO24, WLS, KLF3, TET2, IGF2BP2, VPS9D1, RASSF1, ANO1, MKNK1, DIAPH3, HLCS, SPRR5, EHMT2, PRKD2, EPB41L4A, PRICKLE2, THY1, MYH1, ZNF529, HPN, ACVR2B, ZNRF3, EFCAB14, NMBR, HAS2, CIMAP1C, PIK3CD, COL18A1, ZBTB11, ABHD15, PCBP1, TNK2, ACMSD, ARHGEF7, MRPS16, SNAP25, IL21R, CACTIN, PMCH, RDH10, IFNG, TOP1, POTEH, SIX3, ALG1L2, CSMD2, MYH2
Column: mmc2.xlsx-S_Table7-Supplementary_Table_7_Statistical_association_and_genomic_overlap_analysis_of_antisense_lncRNA-protein-coding_gene_pairs_using_European_samples

Genes (6): FOXD2, KNCN, EFCAB14, TMEM275, MOB3C, MKNK1
Column: mmc2.xlsx-S_Table8-Unnamed_1

Genes (82): MAPKAP1, BSN, OR2H2, ZNF184, DNAH1, TRIM27, PBX3, ATP1B1, CHD3, NISCH, PHTF1, CSRNP3, TMEM107, AMT, PRKAR2A, SV2B, SCAI, DALRD3, USP19, UBE2Z, TSNARE1, BTN2A2, HCN1, ATF6B, P4HTM, FOXP1, BAP1, TRAIP, H2AC15, SCN2A, PPP1R11, PCDHB14, ATP5MC1, USP4, NCKIPSD, RPP21, ZSCAN26, PBX2, GABBR1, SELENOH, CLP1, NDST3, QRICH1, IP6K2, YWHAB, PGBD1, PCDHGA1, MED19, PABPC1L, RABEPK, VARS2, MANBA, ZDHHC5, UNC5D, RFT1, ZNF391, GAPVD1, SYNE1, BAG6, NICN1, YPEL4, CAMKV, CCHCR1, SLC25A17, ABT1, SCAND3, METTL14, LRFN5, CELSR3, VAMP2, ADGRB1, WDR6, ZKSCAN4, TUBB, CLOCK, CTC1, FANCL, C3orf62, KLHDC8B, MON1A, RSBN1, H2BC12
Column: mmc2.xlsx-S_Table11-Supplementary_Table_11_OCD_risk_genes_overlapping_with_KNCN_MKNK1-AS1_co-expressed_genes_in_brain_tissues

Paper: PMC12887771
